Gene lists read by software from the paper's tables and supplementary files (Rummagene). Names were converted to human gene symbols, whatever the organism studied; row order is not kept.

Genes (21): ACTB, CACNA1D, GAPDH, GATA2, GATA4, GATA6, GJA5, HCN4, KCNA5, KCNJ3, KCNN2, KCNN3, NPPA, NR2F2, PITX2, SHOX2, SLN, TBX18, TBX20, TBX3, TBX5
Column: SCT3-10-68-s001.docx-6-Gene
Caption: A detailed methods section is available in the **Supplemental Information**  Data S1: Supporting Information  Click here for additional data file

Genes (44): ABCC8, ACADM, ACTA1, ACTC1, ACTN2, ADRB1, ADRB2, AKT1, ALDH1A1, ALDH1A2, ALDH1A3, ANPEP, ATP1A2, ATP1A3, ATP2A2, ATP5PB, B2M, BMP10, BMP2, BMP4, BRCA1, BTAF1, BTK, CACNA1C, CACNA1D, CACNA1G, CACNA1H, CACNA2D1, CALM1, CALM2, CALM3, CALR, CASQ2, CAV3, CER1, CHRM2, CKB, CKM, COL1A1, COL2A1, COL3A1, COL4A2, COL4A3, COL9A2
Column: SCT3-10-68-s001.docx-8-Gene_name
Caption: A detailed methods section is available in the **Supplemental Information**  Data S1: Supporting Information  Click here for additional data file

Genes (49): CPT1B, CRHR2, CS, CTNNB1, CXCR4, CYP26A1, CYP26B1, DKK1, DYNC1I1, DYNLL2, EMILIN2, ERBB2, FGF17, FGF19, FGF2, FGF4, FGF8, FLNA, FLNB, FOXA1, FOXF1, FOXH1, GAPDH, GATA2, GATA4, GATA6, GJA1, GJA5, GJC1, GNAI1, GNAI2, GNAI3, GNAO1, GNAS, GREM2, GYPA, HAND1, HAND2, HAS2, HCN1, HCN2, HCN4, HEY1, HEY2, HIF1A, HOPX, HRC, IPO8, IRX4
Column: SCT3-10-68-s001.docx-8-Gene_name_1
Caption: A detailed methods section is available in the **Supplemental Information**  Data S1: Supporting Information  Click here for additional data file

Genes (45): ISL1, ISL2, JAG1, JAK1, JAK2, JAK3, JPH2, KCNA4, KCNA5, KCND3, KCNH2, KCNJ2, KCNJ3, KCNJ5, KCNJ8, KCNK1, KCNK3, KCNK5, KCNN1, KCNN2, KCNN3, KCNQ1, KDR, KIT, KLF4, KMT2A, KMT2B, KMT2C, KMT2D, LDHA, LEFTY1, LIN28A, MAPK10, MESP1, MIXL1, MSX2, MYBPC3, MYC, MYH6, MYH7, MYL2, MYL7, MYO1E, NANOG, NCAM1
Column: SCT3-10-68-s001.docx-8-Gene_name_2
Caption: A detailed methods section is available in the **Supplemental Information**  Data S1: Supporting Information  Click here for additional data file

Genes (49): NFATC4, NKX2-5, NNT, NODAL, NOTCH1, NOTCH2, NOTCH3, NOTCH4, NPPA, NPPB, NR2F1, NR2F2, ORAI1, PDGFRA, PDK2, PDK4, PITX2, PKP2, PLCB1, PLCB2, PLCD1, PLCD3, PLCE1, PLCG1, PLCG2, PLN, POLR2A, POU3F4, POU5F1, PPIA, PPP1CA, PPP2CA, PPP3CB, PRKACA, PRKACB, PRKACG, PRKAR1A, PRKAR1B, PRKAR2A, PRKAR2B, PRKCA, PRKCB, PRKCG, PRKG1, PTGS2, RARA, RARB, RARG, RBM20
Column: SCT3-10-68-s001.docx-8-Gene_name_3
Caption: A detailed methods section is available in the **Supplemental Information**  Data S1: Supporting Information  Click here for additional data file

Genes (45): ROR2, RPS13, RYR2, SCN4A, SCN5A, SGK1, SHOX2, SIRPA, SLC16A1, SLC2A1, SLC8A1, SLN, SOX2, SPCS1, STIM1, TACR1, TACR3, TBX1, TBX18, TBX2, TBX20, TBX3, TBX5, TBXT, TEC, THY1, TNNI1, TNNI3, TNNT2, TOP2A, TPM1, TRDN, TRH, TRPC1, TRPC3, TRPC4, TRPC5, TRPC6, TRPC7, TSHR, TTN, VEGFA, WNT3, WNT3A, ZFP42
Column: SCT3-10-68-s001.docx-8-Gene_name_4
Caption: A detailed methods section is available in the **Supplemental Information**  Data S1: Supporting Information  Click here for additional data file

Paper: PMC7780813
